Gene lists read by software from the paper's tables and supplementary files (Rummagene). Names were converted to human gene symbols, whatever the organism studied; row order is not kept.

Genes (67): ADIPOR1 AEBP1 APEX1 CABIN1 CACNA1H CAPN5 CARD14 CASP14 CASP9 CCL27 CDC37 CDKN1A CPA3 CROCC DLG1 ERAP1 ERAP2 ERGIC3 ESR2 EXO1 F11 FURIN FXN GRIN2C GRK6 HCK HOXA7 IFT88 KIF23 KIR3DL1 LBP LNPEP LRIT1 LSP1 MTOR MYH11 NRTN PARP4 PHB1 PIGU PIK3R1 PIWIL1 PMP22 POLE3 PRKAR1A PTGER4 PTS QPRT RAD54L RAMP3 REG1A SLC25A27 SLC5A7 SLC7A5 TARDBP TCF7L1 TNFRSF14 TNFRSF1A TNFSF15 TRPV1 TTN WFS1 XRCC3 ZHX2 ZMPSTE24 ZNF148 ZNF274
Column: 41398_2019_513_MOESM1_ESM.docx-0-GENE
Caption: Supplemental Tables

Genes (66): AANAT AHSG ANXA1 ARID4A BCL2A1 CACNA1A CANX CARM1 CCL16 CHRNB1 CLCA1 CNN1 CYP2A7 CYP4F11 DMBX1 EIF1B ENPP1 ESAM FIGNL1 FLNC FMO3 FOSL2 GFPT1 GNLY GOSR1 GRK6 HIVEP3 HRH2 HTR6 LAMC2 LAT LNPEP LPL MAP2K3 MDFI MED24 MNT MTNR1B MYO7A NCF4 NEUROD1 NF1 NMUR1 NR0B1 NUP62 OPRL1 P2RX3 PIGT PLA2G2D PLA2G4C PLA2G4F PLD2 PTGES ROBO3 RSF1 SDC2 SLC1A1 SNAP47 SP1 STX1A TAS2R40 TAX1BP1 TBX3 TCOF1 VEZF1 ZMIZ2
Column: 41398_2019_513_MOESM1_ESM.docx-1-GENE
Caption: Supplemental Tables

Paper: PMC6718657
